Gene lists read by software from the paper's tables and supplementary files (Rummagene). Names were converted to human gene symbols, whatever the organism studied; row order is not kept.

Genes (869): AAAS, AAMP, AARS2, AARSD1, ABCA7, ABCD4, ABHD16A, ABHD17A, ABHD8, ABT1, ABTB1, ACADS, ACADVL, ACAP3, ACBD4, ACCS, ACIN1, ACSF3, ACTR1B, ADAMTS10, ADAMTS13, ADAT3, ADCK5, AGAP3, AGAP4, AGAP6, AGER, AGRN, AKAP17A, AKAP8, AKAP8L, ALDH16A1, ALKBH4, ALKBH6, ALKBH7, AMDHD2, AMT, ANAPC2, ANKMY1, ANKRD13D, ANKRD9, ANKS3, ANKZF1, ANO8, AP1G2, AP5Z1, APBA3, APBB3, ARAP1, ARFGAP1, ARFGAP2, ARFRP1, ARHGAP33, ARHGAP45, ARHGEF1, ARHGEF16, ARL16, ARL6IP4, ARMC5, ARRDC1, ARVCF, ASL, ASMTL, ASPSCR1, ATAD3B, ATF6B, ATG4B, ATP13A1, ATP5F1D, AXIN1, B3GALT4, B3GALT6, B3GAT3, B4GALNT4, B4GALT7, B9D2, BAD, BAG6, BANP, BAP1, BATF, BAX, BBC3, BCAR1, BCL7C, BCS1L, BICDL2, BICRA, BIN3, BORCS8-MEF2B, BRD2, BRF1, BTBD2, BTBD6, BTN2A1, CABIN1, CALCOCO1, CAMSAP3, CAPN10, CAPN15, CC2D1A, CCDC102A, CCDC106, CCDC107, CCDC12, CCDC124, CCDC142, CCDC157, CCDC159, CCDC22, CCDC24, CCDC57, CCDC61, CCDC71, CCDC85B, CCDC9, CCHCR1, CCNL2, CCS, CD151, CD2BP2, CDC37, CDK10, CDK11A, CDK11B, CDK3, CDK5RAP3, CEMP1, CENATAC, CENPB, CENPT, CEP170B, CHCHD5, CHD3, CHMP6, CHST12, CHTF18, CIAO3, CIC, CIMAP1B, CIRBP, CLASRP, CLCN7, CLDN15, CLEC11A, CLK3, CLTB, CNKSR1, CNPY3, CNTROB, COMMD4, COPE, COQ4, COQ8B, CPT1B, CRACR2B, CROCC, CRTC1, CSAD, CSNK1G2, CTBP1, CTDP1, CTDSP1, CTU1, CUL7, CUL9, CUTA, CXXC1, CYTH2, D2HGDH, DAPK3, DAXX, DAZAP1, DBNL, DCST2, DCTN3, DDAH2, DDR1, DDRGK1, DDX51, DDX54, DEAF1, DECR2, DEF6, DENND6B, DGCR6L, DGCR8, DGKQ, DHX16, DIS3L2, DMAP1, DMPK, DMWD, DNAH1, DNAJB2, DNAJC17, DNAJC4, DNASE1L2, DND1, DNHD1, DOCK6, DOHH, DOT1L, DPH1, DPH7, DPP7, DRAP1, DTNBP1, DTX3, DUS3L, DVL1, DVL2, DXO, E4F1, ECHDC2, ECSIT, EDF1, EGFL8, EHBP1L1, EHMT1, EHMT2, EIF3G, ELL, ELMOD3, ELOF1, EME2, EML3, ENGASE, EPN1, EPS8L1, EPS8L2, ERCC2, ERF, ESS2, EVA1B, EVI5L, EWSR1, EXD3, EXOC3, EXOC3L1, FAAH, FAM110C, FAM131A, FAM156A, FAM167B, FAM193B, FAM3A, FAM50A, FAM50B, FAM53A, FASTK, FBF1, FBRSL1, FBXL15, FBXL19, FBXL8, FBXO44, FBXO46, FBXW4, FBXW5, FBXW9, FCSK, FDX2, FES, FHIP1B, FHIP2B, FIS1, FKBP2, FKBP8, FKBPL, FKRP, FLOT1, FLYWCH1, FLYWCH2, FRAT1, FRS3, FUS, FUZ, FZR1, GABBR1, GADD45G, GADD45GIP1, GAK, GATD1, GBA2, GCDH, GET4, GGA1, GIGYF1, GJC2, GLYCTK, GNL1, GNPTG, GOLGA8B, GPANK1, GPATCH3, GPKOW, GPSM1, GRHPR, GRIPAP1, GSDMD, GTF2F1, GTF2H4, H1-10, HAUS5, HDAC10, HDAC5, HDAC7, HDGFL2, HDHD3, HEMK1, HEXD, HEXIM1, HEXIM2, HIP1R, HIRIP3, HMG20B, HNRNPA0, HOOK2, HSD17B8, HSF4, HSPA12B, HSPBP1, HYAL2, HYI, IDUA, IER2, IKBKG, IL11RA, ILKAP, INAFM1, INF2, ING5, INO80B, INO80E, INTS1, INTS11, IP6K2, IRF2BP1, IRF3, IRF7, IRX3, JAG2, JDP2, JMJD7-PLA2G4B, JOSD2, JUND, KANK3, KAT2A, KEAP1, KLC1, KLF16, KLHDC4, KLHL17, KLHL26, KMT5C, KPTN, KRABD3, KRI1, L3MBTL1, LCAT, LEMD2, LENG1, LENG8, LIN7B, LMBR1L, LMNA, LPIN3, LRCH4, LRP3, LRPAP1, LRRC45, LRRC56, LRSAM1, LRWD1, LTB4R, LTB4R2, LTBP3, LTBP4, LTC4S, LUC7L, LY6G5B, LYSMD4, LZTR1, LZTS2, MAD1L1, MAFK, MAGIX, MAMDC4, MAN2C1, MAP1S, MAP2K2, MAP2K7, MAP3K10, MAP3K11, MAP7D1, MAPK8IP3, MARCHF2, MATCAP1, MBD3, MBLAC1, MCRS1, MEA1, MECP2, MED16, MED22, MEGF6, MEGF8, METRNL, METTL17, MGMT, MIB2, MICALL2, MIER2, MIGA2, MINK1, MLLT1, MLPH, MMP17, MMP23B, MOB2, MOGS, MON1A, MORN1, MPG, MPND, MRPL23, MRPL28, MRPL41, MRPL43, MRPL53, MRPL54, MRPL55, MRPS26, MSH5, MST1, MTG1, MTHFSD, MTLN, MUS81, MVB12A, MXD3, MXD4, MYL5, MYO15B, MZF1, MZT2B, NAA38, NACA2, NAGLU, NAGPA, NBEAL2, NCAPH2, NCKAP5L, NCOR2, NDOR1, NDUFA13, NDUFB7, NDUFS6, NDUFS7, NDUFV1, NEIL1, NELFA, NELFB, NELFE, NEURL2, NEURL4, NFKBID, NFKBIL1, NISCH, NKD2, NME3, NOC4L, NOL12, NOP53, NOSIP, NOTCH4, NOXA1, NPAS1, NPFF, NR1H2, NT5C, NUBP2, NUDT14, NUDT18, NUDT22, NUTM2A, OGFOD2, OGFR, P2RY11, PABPC1L, PABPN1, PACS2, PACSIN3, PALM, PAOX, PAQR6, PARP10, PBX2, PBXIP1, PCED1A, PCIF1, PCP2, PCSK4, PDAP1, PDLIM2, PDLIM7, PEX16, PFDN6, PHF1, PHKG2, PHLDB3, PHPT1, PHRF1, PHYKPL, PICK1, PIDD1, PIGQ, PIH1D1, PILRB, PIN1, PKD1, PLA2G6, PLEKHA4, PLEKHG3, PLEKHG5, PLEKHH3, PLEKHJ1, PLXNB1, PMF1, PMVK, PNKD, PNKP, PNPLA2, PNPLA6, PNPLA7, POFUT2, POLD1, POLL, POLM, POLR1H, POLR2E, POLRMT, POMT1, PPAN, PPOX, PPP1R12C, PPP1R13L, PPP1R26, PPP2R3B, PPP6R2, PPT2, PRICKLE4, PRKD2, PRKRIP1, PRPF31, PRPF40B, PRR22, PRR5, PRRC2A, PRRT1, PRX, PSD4, PWWP2B, QTRT1, R3HCC1, RAB11B, RAB17, RAB24, RAB40C, RABAC1, RABEP2, RABGGTA, RANBP3, RAPGEF3, RASSF7, RBM10, RBM42, RBM5, RBM6, RECQL5, REXO1, RFNG, RFX1, RFXANK, RGL2, RGS12, RHBDD3, RHBDF1, RHOT2, RHPN1, RILPL1, RNASEH2C, RNF166, RNF208, RNF215, RNF25, RNF31, RNF5, RNH1, RNPEPL1, ROGDI, RPP21, RPS15, RPS19BP1, RPS9, RPUSD2, RXRB, SAFB, SAFB2, SAMD1, SART1, SBNO2, SCAF1, SCAND1, SCAP, SCNN1D, SCRN2, SDF4, SDHAF1, SDR39U1, SDSL, SEC31B, SELENOM, SELENOO, SEPTIN5, SERTAD1, SF3A2, SFI1, SFSWAP, SGSH, SGSM2, SGSM3, SH2B1, SH2D3A, SH3BP5L, SH3GL1, SH3GLB2, SHC2, SIPA1, SIRT6, SIRT7, SIVA1, SIX5, SKIC2, SLC12A9, SLC25A28, SLC25A29, SLC25A42, SLC25A45, SLC26A1, SLC27A1, SLC38A10, SLC39A13, SLC39A3, SLC39A7, SLC66A2, SLC75A1, SMTN, SNAPC4, SNRNP35, SNRNP70, SNX21, SPACA6, SPAG7, SPATA2L, SPDEF, SPG7, SPHK2, SPNS1, SPPL2B, SPRN, SPSB2, SPSB3, SRRT, SRSF5, SSBP4, SSNA1, STK11, STK11IP, STK25, STOML1, STRN4, STUB1, STX4, STXBP2, SUGP1, SURF2, SURF6, SYMPK, SYNGAP1, SYTL1, TAB1, TAF1C, TAF6L, TAMALIN, TAOK2, TARBP2, TBC1D10A, TBC1D17, TBL3, TCEAL5, TCF25, TEAD3, TECPR1, TELO2, TFPT, THAP3, THAP7, THOC6, THOP1, THTPA, TIMM13, TJAP1, TKFC, TLE2, TLE5, TMED1, TMEM115, TMEM121, TMEM129, TMEM160, TMEM161A, TMEM175, TMEM222, TMEM91, TMUB1, TMUB2, TNFRSF14, TNFRSF25, TNIP2, TNK2, TNRC18, TNS2, TOP3B, TPRN, TRABD, TRADD, TRAF2, TRAPPC12, TRAPPC5, TRIM11, TRIM26, TRIM27, TRIM3, TRIM39, TRIM41, TRIOBP, TRIP6, TRMT1, TRMT2A, TRMT61A, TRPV1, TSC2, TSC22D4, TSLIG3C, TSPAN4, TSPOAP1, TSSC4, TSSK3, TSSK6, TTC21A, TTLL3, TUBB8, TUBGCP6, TUSC1, TUT1, TWF2, TXNRD2, TYK2, U2AF1L4, UBALD1, UBE2J2, UBTF, UBXN1, UBXN11, UBXN6, UCK1, UCN, UFSP1, ULK3, UNC45A, UNKL, UROD, USE1, USF2, USHBP1, USP20, VARS1, VARS2, VILL, VPS16, VPS37D, VPS52, WBP1, WDR13, WDR18, WDR24, WDR25, WDR27, WDR46, WDR6, WDR81, WDR83, WDR90, WHR1, WRAP53, WTIP, XAB2, XRCC3, YJU2, YJU2B, ZBTB12, ZBTB17, ZBTB22, ZBTB45, ZBTB47, ZBTB48, ZBTB7B, ZDHHC1, ZDHHC8, ZFAND2B, ZFPL1, ZFPM1, ZFYVE19, ZGLP1, ZGPAT, ZNF133, ZNF205, ZNF212, ZNF219, ZNF276, ZNF311, ZNF335, ZNF341, ZNF358, ZNF362, ZNF408, ZNF414, ZNF428, ZNF444, ZNF446, ZNF500, ZNF513, ZNF524, ZNF577, ZNF579, ZNF580, ZNF628, ZNF653, ZNF668, ZNF688, ZNF691, ZNF692, ZNF76, ZNF768, ZNF771, ZNF775, ZNF784, ZNF787, ZNF821, ZNF837, ZNF839, ZNHIT2, ZSCAN1, ZSCAN16, ZSCAN18, ZSCAN9, ZSWIM8
Column: Table_1.xlsx-UALCAN-correlated_Gene
Caption: The original contributions presented in the study are included in the article/ **Supplementary Material**  Ring1 co-expressed gene list  Click here for additional data file

Genes (2122): A1BG, AAAS, AAMDC, AAMP, AARS2, AARSD1, ABCA7, ABCB8, ABCC10, ABCD4, ABCF3, ABHD14A, ABHD16A, ABHD16B, ABHD17A, ABHD8, ABI3, ABT1, ABTB1, ACAA1, ACADS, ACADVL, ACAP3, ACBD4, ACBD6, ACCS, ACD, ACIN1, ACOT8, ACSF3, ACTL10, ACTR1B, ADAD2, ADAM11, ADAMTS10, ADAMTS13, ADAMTSL2, ADAT3, ADCK1, ADCK5, ADM5, ADPRS, ADRM1, AGAP3, AGAP4, AGAP6, AGER, AGPAT1, AGPAT2, AGRN, AGTRAP, AIFM3, AIP, AK1, AKAP17A, AKAP8, AKAP8L, AKR1A1, AKT1, AKT1S1, ALDH16A1, ALG12, ALKBH2, ALKBH4, ALKBH6, ALKBH7, ALS2CL, AMDHD2, AMIGO3, AMPD2, AMT, ANAPC11, ANAPC15, ANAPC2, ANGPTL6, ANKK1, ANKRD13D, ANKRD24, ANKRD35, ANKRD39, ANKRD54, ANKRD9, ANKS3, ANKZF1, ANTKMT, ANXA11, ANXA2R, AP1G2, AP1M1, AP2S1, AP5Z1, APBA3, APBB3, APEX1, APOA1, APOBR, APOE, APOM, APRT, ARAP1, ARF5, ARFGAP1, ARFGAP2, ARFRP1, ARHGAP22, ARHGAP33, ARHGAP4, ARHGAP45, ARHGDIA, ARHGEF1, ARHGEF16, ARHGEF19, ARHGEF25, ARID5A, ARL16, ARL2, ARL4D, ARL6IP4, ARMC5, ARMC6, ARMH1, ARRDC1, ARRDC2, ARSA, ARVCF, ASB6, ASCC2, ASGR1, ASIC3, ASIC4, ASIP, ASL, ASMTL, ASPSCR1, ATAD3A, ATAD3B, ATAT1, ATF6B, ATG101, ATG16L2, ATG4B, ATG4D, ATP13A1, ATP5F1D, ATP5IF1, ATP5ME, ATP6V0C, ATXN7L2, AUP1, AURKAIP1, AVPR2, AXIN1, AZIN2, B3GALT4, B3GALT6, B3GAT3, B4GALNT4, B4GALT2, B4GALT7, B9D2, BABAM1, BAD, BAG6, BAIAP2, BANF1, BANP, BAP1, BATF, BATF3, BAX, BBC3, BCAM, BCAR1, BCAT2, BCKDHA, BCL2L12, BCL7B, BCL7C, BCS1L, BEND5, BEX3, BGLAP, BICDL2, BICRA, BIN3, BLOC1S1, BLOC1S4, BOLA1, BOLA2, BORCS6, BORCS8, BORCS8-MEF2B, BRAT1, BRD9, BRF1, BRICD5, BRMS1, BSG, BTBD2, BTBD6, BUD23, BUD31, C1QTNF12, C1QTNF4, C2CD4C, C2CD4D, C8G, CABP1, CACFD1, CACTIN, CADM4, CALML6, CAMK1, CAMSAP3, CAPG, CAPN10, CAPN15, CAPN3, CARD19, CARD9, CARS2, CASKIN2, CASTOR1, CAVIN3, CBX8, CBY1, CC2D1A, CC2D1B, CCDC102A, CCDC106, CCDC107, CCDC12, CCDC124, CCDC137, CCDC154, CCDC157, CCDC159, CCDC167, CCDC17, CCDC22, CCDC24, CCDC28B, CCDC57, CCDC61, CCDC71, CCDC85B, CCDC88B, CCDC9, CCDC92, CCHCR1, CCM2, CCM2L, CCND3, CCNL2, CCNQ, CCR10, CCS, CD151, CD2BP2, CD320, CD63, CD81, CDC34, CDC37, CDC42EP1, CDC42EP2, CDC42EP5, CDH24, CDIPT, CDK10, CDK11A, CDK11B, CDK2AP2, CDK3, CDK5RAP3, CDK9, CDKN1C, CDPF1, CEBPD, CEMP1, CENATAC, CEND1, CENPB, CENPT, CENPX, CEP131, CEP170B, CFAP119, CFAP410, CFAP73, CFL1, CFP, CHADL, CHCHD1, CHCHD10, CHCHD5, CHCHD6, CHERP, CHID1, CHKB, CHMP1A, CHMP2A, CHMP4A, CHMP4B, CHMP6, CHPF, CHPF2, CHRNA10, CHST12, CHST14, CHST5, CHST7, CHTF18, CHTOP, CIAO2B, CIAO3, CIMAP1B, CINP, CIRBP, CLASRP, CLBA1, CLCN7, CLDN15, CLDN3, CLDN5, CLEC11A, CLEC18A, CLEC3B, CLIC1, CLK2, CLK3, CLN6, CLPP, CLTA, CLTB, CMC4, CMTM2, CNKSR1, CNOT12, CNOT3, CNPPD1, CNPY2, CNPY3, CNPY4, CNTROB, COA8, COL11A2, COL16A1, COL18A1, COL23A1, COL7A1, COL9A2, COL9A3, COLQ, COMMD1, COMMD4, COMMD5, COMT, COMTD1, COPE, COPS6, COPS9, COQ4, COQ8B, CORO1B, CORO7, CORT, COX19, COX4I1, COX4I2, COX5B, COX7A1, COX8A, COXFA4L2, CPSF1, CPSF4, CPT1B, CPTP, CRACR2B, CRB3, CREB3, CRELD1, CRELD2, CRIP2, CRIP3, CROCC, CRTC1, CRYBB3, CRYGS, CSAD, CSK, CSNK1G2, CSNK2B, CST3, CTBP1, CTDNEP1, CTDP1, CTDSP1, CTRL, CTU1, CTU2, CTXN1, CUEDC2, CUL7, CUL9, CUTA, CXXC1, CYBA, CYBC1, CYGB, CYP2D6, CYP2D7, CYTH2, CZIB, D2HGDH, DAGLB, DAPK3, DAXX, DAZAP1, DBN1, DBNL, DBP, DCAF15, DCST2, DCTN3, DCXR, DDA1, DDAH2, DDRGK1, DDT, DDTL, DDX39B, DDX41, DDX49, DDX51, DDX54, DEAF1, DECR2, DEDD2, DEF6, DEF8, DENND6B, DEXI, DGCR6, DGCR6L, DGCR8, DGKQ, DGKZ, DHODH, DHPS, DHRS1, DHRS4, DHRS4L2, DHX16, DHX34, DHX37, DIPK1B, DMAC1, DMAP1, DMPK, DMWD, DNAH17, DNAJB2, DNAJC17, DNAJC30, DNAJC4, DNASE1L2, DND1, DNLZ, DNPH1, DNTTIP1, DOHH, DPH7, DPM3, DPP7, DRAP1, DRC12, DRD4, DRG2, DTNBP1, DTX2, DTX3, DTYMK, DUS1L, DUS3L, DUSP23, DVL1, DVL2, DXO, DYNC2I2, DYRK1B, E4F1, ECH1, ECHDC2, ECI1, ECSIT, EDF1, EEF1D, EEFSEC, EFHD2, EFNB1, EGFL7, EGFL8, EGLN2, EHBP1L1, EHD1, EHMT2, EIF2B4, EIF3F, EIF3G, EIF3K, EIF5A, EIF6, ELL, ELMO3, ELMOD3, ELOB, ELOF1, ELP5, ELP6, EMC10, EMC6, EMC9, EMD, EMID1, EMILIN1, EML3, ENDOG, ENGASE, ENKD1, ENO3, ENTPD6, EPN1, EPS8L1, EPS8L2, ERAS, ERCC1, ERCC2, ERF, ERI3, ERP29, ESRRA, ESS2, ETFB, ETV2, EVA1B, EVI5L, EVPL, EWSR1, EXD3, EXOC3, EXOC3L1, EXOC3L2, EXOSC1, EXOSC4, EXOSC5, EXOSC7, F8A1, FAAP100, FAAP20, FAM110A, FAM110D, FAM131A, FAM156A, FAM167B, FAM186A, FAM193B, FAM234A, FAM32A, FAM3A, FAM50A, FAM50B, FAM53A, FAM89B, FARS2, FARSA, FASTK, FASTKD4, FAU, FBF1, FBL, FBRS, FBRSL1, FBXL12, FBXL15, FBXL19, FBXL6, FBXL8, FBXO24, FBXO31, FBXO44, FBXO46, FBXW4, FBXW5, FBXW9, FCGRT, FCHSD1, FCSK, FDX2, FDXR, FES, FGF17, FGFBP3, FHIP1B, FHIP2B, FHL3, FHOD1, FIBP, FIS1, FITM1, FIZ1, FKBP2, FKBP8, FKBPL, FKRP, FLOT1, FLRT1, FLT3LG, FLYWCH1, FLYWCH2, FMC1, FOXP4, FOXRED1, FOXS1, FPGS, FRAT1, FRS3, FSTL3, FUOM, FUS, FUZ, FZR1, GAA, GABBR1, GADD45B, GADD45G, GADD45GIP1, GAK, GALK1, GALT, GAMT, GAR1, GARIN5A, GAS2L1, GAS6, GATD1, GATD3, GCAT, GCDH, GEMIN7, GET3, GET4, GFER, GGA1, GGN, GGT5, GHDC, GIGYF1, GIMAP1, GIPC1, GJC2, GLI4, GLYCTK, GMEB2, GMPPA, GNB1L, GNB2, GNB3, GNG7, GNL1, GNPTG, GPANK1, GPATCH3, GPC1, GPKOW, GPR108, GPR137, GPR162, GPR35, GPS1, GPS2, GPSM1, GPX1, GPX4, GRAP, GRHPR, GRIPAP1, GRK6, GRN, GRWD1, GSC, GSDMD, GSTK1, GSTZ1, GTF2F1, GTF2H4, GTF3C5, GTPBP2, GTPBP3, GTPBP6, GUK1, GZMM, H1-10, H2AB1, H2AC20, H2AJ, H2AX, H4C11, HAAO, HACL2, HAGH, HAGHL, HAPLN2, HARS1, HAUS5, HAUS7, HCFC1R1, HDAC10, HDAC5, HDAC7, HDDC3, HDGFL2, HDHD3, HDHD5, HES4, HEXD, HEXIM2, HFE, HGFAC, HGS, HIC1, HIGD2A, HINT2, HIP1R, HIRIP3, HLA-C, HLA-F, HLX, HMBS, HMG20B, HMOX2, HNRNPA0, HNRNPM, HOMER3, HOOK2, HOXC9, HOXD9, HPS1, HPS6, HRAS, HRCT1, HS1BP3, HSBP1L1, HSCB, HSD11B1L, HSD17B10, HSD17B14, HSD17B8, HSD3B7, HSF4, HSPA12B, HSPB2, HSPB9, HSPBP1, HTRA2, HYAL2, HYI, HYPK, ICAM2, ICAM3, ID1, ID3, IDH3B, IDH3G, IDUA, IER2, IER5L, IFFO1, IFI27L1, IFI27L2, IFRD2, IFT20, IFT27, IFT43, IGFBP6, IGFLR1, IGHMBP2, IGSF8, IKBKG, IL11RA, IL17B, IL17RC, ILK, ILKAP, IMP3, IMP4, INAFM1, INF2, ING5, INKA1, INO80B, INO80C, INO80E, INPP5E, INTS1, INTS11, IP6K2, IRF2BP1, IRF3, IRF7, IRX3, ISG20, ISOC2, ITIH4, ITPA, ITPKC, IZUMO4, JAG2, JDP2, JMJD4, JMJD7-PLA2G4B, JMJD8, JOSD2, JSRP1, JTB, JUNB, JUND, KANK3, KAT2A, KAT5, KAT8, KATNB1, KCNIP3, KCNK7, KCP, KCTD11, KCTD13, KCTD17, KEAP1, KIAA2013, KIF1C, KIF26A, KIF7, KIFC2, KIFC3, KISS1, KLC3, KLC4, KLF16, KLHDC3, KLHDC4, KLHDC8B, KLHL17, KLHL22, KLHL26, KMT5C, KPTN, KRABD3, KRI1, KRT10, KRT19, KRTAP5-9, KXD1, LAGE3, LAMTOR1, LAMTOR2, LAMTOR4, LAT, LBX2, LCAT, LDLRAD2, LEMD2, LENG1, LENG8, LENG9, LGALS4, LGALS7, LGI4, LHPP, LIG1, LIMD2, LIME1, LIMS2, LIN37, LIN7B, LMAN2, LMBR1L, LMF1, LMF2, LMNA, LMNTD2, LOC728392, LOC728743, LONP1, LPAR2, LPIN3, LRCH4, LRFN3, LRP3, LRPAP1, LRRC24, LRRC45, LRRC47, LRRC4B, LRRC56, LRRC75B, LRWD1, LSM10, LSM2, LSM4, LSM7, LSP1, LTB, LTB4R, LTBP3, LTBP4, LTC4S, LUC7L, LY6G5B, LY6G5C, LYG1, LYL1, LYPLA2, LYRM4, LYSMD4, LZTR1, LZTS2, MACROD1, MAD1L1, MAD2L2, MAEA, MAF1, MAFF, MAFK, MAGEF1, MAGIX, MALSU1, MAMDC4, MAN1B1, MAN2B1, MAN2C1, MAP1LC3A, MAP1S, MAP2K2, MAP2K7, MAP3K10, MAP3K11, MAP3K6, MAP7D1, MAPK11, MAPK7, MAPK8IP3, MARCHF2, MARCHF9, MARK4, MATCAP1, MAZ, MBD3, MBLAC1, MCAT, MCOLN1, MCRIP1, MCRIP2, MCRS1, MDFI, MDP1, MEA1, MECR, MED11, MED15, MED16, MED25, MED26, MED9, MEF2B, MEGF6, MEN1, MEPCE, METRN, METRNL, METTL17, METTL22, METTL25B, METTL26, MEX3D, MFRP, MFSD12, MFSD2B, MGAT1, MGMT, MIB2, MICAL1, MICALL2, MICOS13, MID1IP1, MIEF2, MIER2, MIF, MIGA2, MIIP, MISP3, MLF2, MLLT1, MLST8, MMP23B, MMP24, MOB2, MOGS, MON1A, MORN1, MOSPD3, MPG, MPLKIP, MPND, MPST, MPV17L2, MRM1, MRM3, MRNIP, MRPL11, MRPL12, MRPL14, MRPL2, MRPL23, MRPL27, MRPL28, MRPL34, MRPL38, MRPL4, MRPL41, MRPL43, MRPL51, MRPL52, MRPL53, MRPL54, MRPL55, MRPL57, MRPS11, MRPS12, MRPS18A, MRPS18B, MRPS2, MRPS21, MRPS24, MRPS25, MRPS26, MRPS34, MSANTD1, MSH5, MSS51, MST1, MTA1, MTCH1, MTFP1, MTG1, MTG2, MTHFSD, MTLN, MTX1, MUS81, MUSTN1, MUTYH, MVB12A, MVD, MVK, MVP, MXD3, MXD4, MYDGF, MYH3, MYH7B, MYL5, MYL6, MYL6B, MYL9, MYO15B, MYPOP, MZF1, MZT2A, MZT2B, NAA10, NAA38, NAA60, NAA80, NAB2, NACA2, NAGK, NAGLU, NAGPA, NAIF1, NANOS3, NAPA, NAPRT, NAPSA, NAT14, NAT9, NBL1, NCAPH2, NCBP2AS2, NCDN, NCKAP5L, NCLN, NDOR1, NDUFA11, NDUFA13, NDUFA2, NDUFA3, NDUFA7, NDUFAF3, NDUFB10, NDUFB11, NDUFB2, NDUFB6, NDUFB7, NDUFB8, NDUFC1, NDUFS3, NDUFS5, NDUFS6, NDUFS7, NDUFS8, NDUFV1, NEDD8, NEIL1, NELFA, NELFB, NELFE, NENF, NEU1, NEURL2, NEURL4, NFKB2, NFKBIB, NFKBID, NFKBIE, NFKBIL1, NHERF2, NHLRC1, NHP2, NIBAN2, NIT1, NKD2, NKPD1, NME3, NME4, NMRAL1, NOC2L, NOC4L, NOL12, NOL3, NOL7, NOP53, NOSIP, NOVA2, NOXA1, NPAS1, NPB, NPDC1, NPEPL1, NPFF, NPIPA1, NPIPB3, NPM3, NQO2, NR1H2, NR2C2AP, NR2F6, NRF1, NRGN, NRL, NSUN5, NT5C, NT5M, NTHL1, NTMT1, NTN5, NUBP2, NUCB1, NUDC, NUDT1, NUDT14, NUDT16L1, NUDT18, NUDT22, NUDT8, NUPR1, NUTM2A, NUTM2F, NXF1, OAF, OAZ1, OBSL1, OCEL1, OGFOD2, OGFOD3, OGFR, OGG1, OS9, OSBPL5, OSBPL7, OSGEP, OST4, OTUB1, OTUD5, OXER1, OXLD1, OXT, P2RY11, P3H3, P3H4, PABPN1, PACS2, PACSIN3, PAF1, PAFAH1B3, PAGR1, PAK4, PALM, PAM16, PANK4, PAOX, PAQR6, PARK7, PARP10, PAXX, PBX2, PBXIP1, PCBP4, PCED1A, PCGF1, PCP2, PCSK4, PCYT2, PDAP1, PDLIM2, PDLIM4, PDLIM7, PELI3, PELP1, PEMT, PERM1, PES1, PEX10, PEX11G, PEX14, PEX16, PEX6, PFDN2, PFDN5, PFDN6, PFKL, PFN1, PGAM2, PGAP3, PGF, PGGHG, PGLS, PGP, PHB2, PHC2, PHETA1, PHETA2, PHF1, PHF23, PHKG2, PHLDA3, PHLDB3, PHPT1, PHRF1, PHYKPL, PICK1, PIDD1, PIGQ, PIH1D1, PILRB, PIM3, PIN1, PIN4, PINX1, PIP4P1, PIP5K1C, PKN1, PKN3, PKP3, PLA2G6, PLAC8L1, PLAC9, PLD3, PLEKHA4, PLEKHF1, PLEKHG3, PLEKHG5, PLEKHH3, PLEKHJ1, PLEKHM2, PLEKHN1, PLEKHO1, PLIN3, PLSCR3, PLXNB1, PMF1, PMM1, PMPCA, PMVK, PNKP, PNPLA2, PNPLA6, PNPLA7, POFUT2, POLD1, POLD4, POLE4, POLL, POLM, POLR1C, POLR1H, POLR2E, POLR2F, POLR2H, POLR2I, POLR2J, POLR2J3, POLR2L, POLR3H, POLRMT, POMC, POMT1, POP5, POP7, PPAN, PPCDC, PPDPF, PPIB, PPIE, PPIH, PPM1F, PPOX, PPP1CA, PPP1R12C, PPP1R13L, PPP1R14A, PPP1R14B, PPP1R15A, PPP1R16A, PPP1R26, PPP1R35, PPP1R3F, PPP1R7, PPP2R1A, PPP2R3B, PPP4C, PPP6R2, PPT2, PQBP1, PRADC1, PRAM1, PRDX5, PRICKLE4, PRKAR1B, PRKCSH, PRKCZ, PRKD2, PRKRIP1, PRMT1, PRMT2, PRMT7, PROCA1, PRPF31, PRPF40B, PRPF6, PRR14, PRR22, PRR3, PRR5, PRR7, PRRG2, PRRT1, PRRX2, PRSS27, PRSS36, PRSS50, PRSS53, PRX, PSD, PSMB10, PSMB6, PSMC3, PSMC5, PSMD13, PSMD4, PSMD9, PSMG3, PSMG4, PSPN, PTDSS2, PTGER1, PTGES2, PTGIR, PTMS, PTOV1, PTP4A3, PTPA, PTPN6, PTPRCAP, PTRH1, PTRHD1, PUS1, PUSL1, PWWP2B, PWWP3A, PXDC1, PYCARD, PYCR2, PYCR3, PYM1, PYROXD2, QPCTL, QRICH2, QTGAL, QTRT1, R3HCC1, R3HDM4, RAB11B, RAB13, RAB17, RAB1B, RAB20, RAB24, RAB3IL1, RAB40C, RAB4B, RABAC1, RABEP2, RABGGTA, RABL6, RAC3, RAD23A, RAD9A, RALY, RAMP3, RANBP3, RANGAP1, RANGRF, RAPGEF3, RAPSN, RASGRP2, RASIP1, RASL10A, RASSF1, RASSF7, RAVER1, RBBP8NL, RBCK1, RBFA, RBM10, RBM19, RBM4, RBM42, RBM6, RBX1, RCC1L, RCN3, RDH13, RDH5, REC8, RECQL5, REX1BD, REXO1, REXO4, RFNG, RFX1, RFXANK, RGL2, RGS12, RGS14, RGS19, RHBDD3, RHBDF1, RHOC, RHOD, RHOG, RHOT2, RHPN1, RIC8A, RILP, RILPL1, RILPL2, RIN1, RITA1, RNASEH2C, RNASEK, RNF112, RNF113A, RNF126, RNF166, RNF208, RNF215, RNF220, RNF25, RNF31, RNF5, RNH1, RNPEPL1, ROBO3, ROGDI, ROM1, ROMO1, RPAIN, RPL10, RPL10A, RPL11, RPL12, RPL13, RPL13A, RPL14, RPL18, RPL18A, RPL19, RPL24, RPL27, RPL27A, RPL28, RPL29, RPL3, RPL31, RPL32, RPL35, RPL36, RPL36AL, RPL37, RPL37A, RPL8, RPLP1, RPLP2, RPP21, RPP25L, RPS10, RPS11, RPS14, RPS15, RPS16, RPS17, RPS18, RPS19, RPS19BP1, RPS2, RPS21, RPS3, RPS5, RPS6, RPS6KA4, RPS6KB2, RPS8, RPS9, RPUSD1, RPUSD2, RRAD, RRAS, RRBP1, RRP1, RRP7A, RRP8, RRP9, RSRP1, RTEL1, RTKN, RTL8C, RUVBL2, RXRB, S100A13, SAC3D1, SAFB, SAFB2, SAMD1, SAP30BP, SAPCD1, SARS2, SART1, SAT2, SAXO4, SBNO2, SCAF1, SCAND1, SCARF1, SCARF2, SCNM1, SCNN1D, SCO2, SCRIB, SCRN2, SCX, SCYL1, SDF2L1, SDF4, SDHAF1, SDR39U1, SDSL, SEC13, SELENOH, SELENOM, SELENOO, SELENOW, SEMA6C, SEPTIN1, SEPTIN5, SERF2, SERPINF2, SERTAD1, SETD1A, SF3A2, SF3B5, SFI1, SFN, SFSWAP, SGF29, SGSH, SGSM2, SGSM3, SGTA, SH2B1, SH2D3A, SH3BP5L, SH3GL1, SH3GLB2, SHARPIN, SHC2, SHF, SHFL, SHKBP1, SIGIRR, SIL1, SIPA1, SIRT2, SIRT3, SIRT6, SIRT7, SIVA1, SIX5, SKIC2, SLC10A3, SLC12A9, SLC16A8, SLC22A17, SLC25A1, SLC25A11, SLC25A22, SLC25A28, SLC25A29, SLC25A34, SLC25A39, SLC25A42, SLC25A45, SLC25A6, SLC27A1, SLC27A3, SLC27A5, SLC2A4RG, SLC2A8, SLC33A2, SLC35B2, SLC35H1, SLC38A10, SLC39A13, SLC39A3, SLC39A5, SLC39A7, SLC66A1, SLC66A2, SLC75A1, SLC9A5, SLFNL1, SLX1B, SLX9, SMAD6, SMARCB1, SMDT1, SMG9, SMIM1, SMIM29, SMPD2, SMTN, SMUG1, SNAI3, SNAPC2, SNAPC4, SNF8, SNORC, SNRNP35, SNRNP70, SNRPA, SNRPB, SNRPC, SNRPD2, SNTA1, SNX17, SNX21, SOD3, SORBS3, SOWAHD, SOX18, SPACA6, SPAG7, SPATA24, SPATA2L, SPATA33, SPDEF, SPEG, SPG7, SPHK1, SPHK2, SPIN2B, SPNS1, SPNS3, SPOUT1, SPPL2B, SPRN, SPSB2, SPSB3, SPTBN5, SRA1, SRF, SRM, SRRT, SRSF4, SRSF5, SSBP4, SSNA1, ST3GAL3, ST6GALNAC6, STAC3, STAP2, STARD3, STK11, STK11IP, STK25, STK32C, STOML1, STPG3, STRN4, STUB1, STX10, STX4, STX5, STXBP2, SUGP1, SULT1A3, SUPT5H, SURF2, SURF6, SVBP, SWI5, SWSAP1, SYCE1L, SYMPK, SYNE4, SYT8, SYTL1, TAB1, TADA3, TAF10, TAF15, TAF1C, TAF6, TAF6L, TAMALIN, TAOK2, TAPBP, TARBP2, TAX1BP3, TBC1D10A, TBC1D10B, TBC1D17, TBC1D22A, TBC1D3B, TBCB, TBCC, TBKBP1, TBL3, TBX2, TBX6, TBXA2R, TCAP, TCEA2, TCEAL3, TCEAL5, TCEAL6, TCF15, TCF25, TCF3, TCIRG1, TCOF1, TEAD3, TEDC1, TEDC2, TELO2, TEN1, TEPSIN, TESK1, TEX264, TFAP2E, TFEB, TFPT, THAP3, THAP4, THAP7, THAP8, THOC6, THOP1, TIGD5, TIMM10, TIMM13, TIMM17B, TIMM22, TIMM29, TIMM44, TIMM50, TJAP1, TKFC, TLE2, TLE5, TMA7, TMCO6, TMED1, TMED9, TMEM102, TMEM11, TMEM115, TMEM120A, TMEM121, TMEM129, TMEM134, TMEM141, TMEM14C, TMEM151B, TMEM160, TMEM161A, TMEM175, TMEM177, TMEM187, TMEM204, TMEM208, TMEM219, TMEM222, TMEM223, TMEM234, TMEM240, TMEM250, TMEM255B, TMEM256, TMEM259, TMEM39B, TMEM42, TMEM53, TMEM80, TMEM86B, TMEM88, TMEM91, TMPRSS5, TMUB1, TMUB2, TNFRSF12A, TNFRSF14, TNFRSF25, TNFRSF4, TNFRSF6B, TNFSF12, TNIP1, TNIP2, TNK2, TNNC2, TNNI2, TNNT3, TOLLIP, TOM1, TOMM40, TOMM6, TOMM7, TOP1MT, TOP3B, TOR2A, TP53I13, TP53I3, TPGS1, TPM2, TPRA1, TPRN, TRABD, TRADD, TRAF2, TRAPPC1, TRAPPC12, TRAPPC14, TRAPPC2B, TRAPPC2L, TRAPPC5, TRAPPC6A, TREX1, TREX2, TRIM11, TRIM26, TRIM27, TRIM28, TRIM39, TRIM41, TRIM74, TRIOBP, TRIP10, TRIP6, TRIR, TRMT1, TRMT112, TRMT2A, TRMT61A, TRMU, TRPM4, TRPT1, TSC22D4, TSEN34, TSEN54, TSKS, TSLIG3C, TSNARE1, TSNAXIP1, TSPAN10, TSPAN4, TSPO, TSPOAP1, TSR2, TSR3, TSSC4, TSSK6, TST, TSTD1, TTLL3, TUBA8, TUBB2A, TUBB4B, TUBB8, TUBGCP2, TUBGCP6, TUFM, TULP1, TUSC1, TUT1, TWF2, TXN2, TXNRD2, TYK2, TYMP, TYSND1, U2AF1, U2AF1L4, U2AF2, UBA52, UBAC1, UBALD1, UBALD2, UBAP1L, UBE2J2, UBE2M, UBL5, UBL7, UBTD1, UBTF, UBXN1, UBXN11, UBXN6, UCK1, UCKL1, UCN, UFSP1, ULK3, UNC45A, UPF3A, UPK3B, UQCC2, UQCC3, UQCC5, UQCR11, UQCRC1, URGCP, URM1, UROD, USE1, USF1, USF2, USHBP1, USP20, VAMP5, VARS1, VARS2, VASN, VASP, VEGFB, VILL, VKORC1, VMAC, VMO1, VPS16, VPS28, VPS37D, VPS51, VPS72, VPS9D1, VWA1, WBP1, WDR13, WDR18, WDR24, WDR25, WDR45, WDR46, WDR6, WDR74, WDR81, WDR83, WDR83OS, WDR86, WDR90, WDR97, WHR1, WIZ, WRAP53, WRAP73, WTIP, XAB2, XKR8, XRCC1, XRCC3, XYLT2, YDJC, YIF1A, YIF1B, YIPF2, YIPF3, YJEFN3, YJU2, YJU2B, YPEL3, ZBTB12, ZBTB17, ZBTB22, ZBTB45, ZBTB47, ZBTB48, ZBTB7B, ZC3H18, ZDHHC1, ZDHHC12, ZDHHC24, ZDHHC8, ZFAND2B, ZFPL1, ZFPM1, ZFTRAF1, ZFYVE19, ZGLP1, ZGPAT, ZMAT5, ZMYND15, ZMYND19, ZNF133, ZNF205, ZNF212, ZNF219, ZNF276, ZNF282, ZNF296, ZNF32, ZNF335, ZNF341, ZNF358, ZNF362, ZNF394, ZNF408, ZNF414, ZNF428, ZNF444, ZNF446, ZNF497, ZNF511, ZNF512B, ZNF513, ZNF517, ZNF524, ZNF574, ZNF575, ZNF576, ZNF579, ZNF580, ZNF581, ZNF593, ZNF598, ZNF622, ZNF628, ZNF653, ZNF668, ZNF672, ZNF688, ZNF691, ZNF692, ZNF707, ZNF71, ZNF76, ZNF768, ZNF771, ZNF775, ZNF777, ZNF784, ZNF787, ZNF789, ZNF821, ZNF837, ZNF839, ZNHIT1, ZNHIT2, ZNRD2, ZRSR2, ZSCAN1, ZSCAN16, ZSCAN18, ZSCAN9
Column: Table_1.xlsx-cBio0_3-correlated_Gene
Caption: The original contributions presented in the study are included in the article/ **Supplementary Material**  Ring1 co-expressed gene list  Click here for additional data file

Genes (740): AAMP, AARS2, AARSD1, ABCA7, ABCD4, ABHD8, ABT1, ABTB1, ACADS, ACADVL, ACAP3, ACBD4, ACCS, ACIN1, ACSF3, ACTR1B, ADAMTS10, ADAMTS13, ADAT3, ADCK5, AGAP3, AGAP4, AGAP6, AGER, AGRN, AKAP8, AKAP8L, ALDH16A1, ALKBH4, ALKBH6, ALKBH7, AMDHD2, AMT, ANAPC2, ANKRD13D, ANKRD9, ANKS3, ANKZF1, AP1G2, APBA3, APBB3, ARAP1, ARFGAP1, ARFGAP2, ARFRP1, ARHGAP33, ARHGEF1, ARHGEF16, ARL16, ARL6IP4, ARMC5, ARRDC1, ARVCF, ASL, ASMTL, ASPSCR1, ATAD3B, ATF6B, ATG4B, ATP13A1, AXIN1, B3GALT4, B3GALT6, B3GAT3, B4GALNT4, B4GALT7, B9D2, BAD, BANP, BAP1, BATF, BAX, BBC3, BCAR1, BCL7C, BCS1L, BIN3, BRF1, BTBD2, BTBD6, CAPN10, CC2D1A, CCDC102A, CCDC106, CCDC107, CCDC12, CCDC124, CCDC157, CCDC159, CCDC22, CCDC24, CCDC57, CCDC61, CCDC71, CCDC85B, CCDC9, CCHCR1, CCNL2, CCS, CD151, CD2BP2, CDC37, CDK10, CDK11A, CDK11B, CDK3, CDK5RAP3, CEMP1, CENATAC, CENPB, CENPT, CHCHD5, CHMP6, CHST12, CHTF18, CIMAP1B, CIRBP, CLCN7, CLDN15, CLEC11A, CLK3, CLTB, CNKSR1, CNPY3, CNTROB, COMMD4, COPE, COQ4, CPT1B, CROCC, CRTC1, CSAD, CSNK1G2, CTBP1, CTDP1, CTDSP1, CTU1, CUL7, CUL9, CUTA, CXXC1, CYTH2, D2HGDH, DAPK3, DAXX, DAZAP1, DBNL, DCST2, DCTN3, DDAH2, DDRGK1, DDX51, DDX54, DEAF1, DECR2, DEF6, DGCR6L, DGCR8, DGKQ, DHX16, DMAP1, DMPK, DMWD, DNAJB2, DNAJC17, DNAJC4, DNASE1L2, DND1, DOHH, DPP7, DRAP1, DTNBP1, DTX3, DUS3L, DVL1, DVL2, E4F1, ECHDC2, ECSIT, EDF1, EGFL8, EHBP1L1, EHMT2, EIF3G, ELL, ELMOD3, ELOF1, EML3, ENGASE, EPN1, EPS8L1, EPS8L2, ERCC2, ERF, EVI5L, EWSR1, EXD3, EXOC3, FAM131A, FAM156A, FAM167B, FAM193B, FAM3A, FAM50A, FAM50B, FAM53A, FASTK, FBF1, FBRSL1, FBXL15, FBXL19, FBXL8, FBXO44, FBXO46, FBXW4, FBXW5, FBXW9, FES, FHIP1B, FHIP2B, FIS1, FKBP2, FKBP8, FKBPL, FKRP, FLOT1, FLYWCH1, FLYWCH2, FRAT1, FRS3, FUS, FUZ, FZR1, GABBR1, GADD45G, GADD45GIP1, GAK, GCDH, GET4, GGA1, GIGYF1, GJC2, GLYCTK, GNL1, GNPTG, GPATCH3, GPKOW, GPSM1, GRHPR, GRIPAP1, GSDMD, GTF2F1, GTF2H4, H1-10, HAUS5, HDAC10, HDAC5, HDAC7, HDHD3, HEXIM2, HIP1R, HIRIP3, HMG20B, HNRNPA0, HOOK2, HSD17B8, HSF4, HSPA12B, HSPBP1, HYAL2, HYI, IDUA, IER2, IKBKG, IL11RA, ILKAP, INF2, ING5, INO80B, INO80E, INTS1, IP6K2, IRF2BP1, IRF3, IRF7, IRX3, JAG2, JDP2, JMJD7-PLA2G4B, JOSD2, JUND, KANK3, KAT2A, KEAP1, KLF16, KLHDC4, KLHL17, KLHL26, KPTN, KRABD3, KRI1, LCAT, LEMD2, LENG1, LENG8, LIN7B, LMBR1L, LMNA, LPIN3, LRCH4, LRP3, LRPAP1, LRRC45, LRRC56, LRWD1, LTB4R, LTBP3, LTBP4, LTC4S, LUC7L, LY6G5B, LYSMD4, LZTR1, LZTS2, MAD1L1, MAFK, MAGIX, MAMDC4, MAN2C1, MAP1S, MAP2K2, MAP2K7, MAP3K10, MAP3K11, MAP7D1, MAPK8IP3, MARCHF2, MATCAP1, MBD3, MBLAC1, MCRS1, MEA1, MED16, MEGF6, METRNL, MGMT, MIB2, MICALL2, MIER2, MLLT1, MMP23B, MOB2, MOGS, MON1A, MORN1, MPG, MPND, MRPL23, MRPL28, MRPL41, MRPL43, MRPL53, MRPL54, MRPL55, MRPS26, MSH5, MST1, MTG1, MTHFSD, MUS81, MXD3, MXD4, MYL5, MYO15B, MZF1, NACA2, NAGLU, NAGPA, NCAPH2, NCKAP5L, NDOR1, NDUFA13, NDUFB7, NDUFS6, NDUFS7, NDUFV1, NEIL1, NEURL2, NEURL4, NFKBID, NFKBIL1, NKD2, NME3, NOC4L, NOL12, NOSIP, NOXA1, NPAS1, NPFF, NR1H2, NT5C, NUBP2, NUDT14, NUDT18, NUDT22, OGFOD2, OGFR, P2RY11, PABPN1, PACS2, PACSIN3, PALM, PAOX, PAQR6, PARP10, PBX2, PBXIP1, PCP2, PCSK4, PDAP1, PDLIM2, PDLIM7, PEX16, PFDN6, PHF1, PHKG2, PHLDB3, PHPT1, PHRF1, PICK1, PIGQ, PIH1D1, PILRB, PIN1, PLA2G6, PLEKHA4, PLEKHG3, PLEKHG5, PLEKHH3, PLEKHJ1, PLXNB1, PMF1, PMVK, PNKP, PNPLA2, PNPLA6, PNPLA7, POFUT2, POLD1, POLL, POLM, POLR1H, POLR2E, POLRMT, POMT1, PPAN, PPOX, PPP1R12C, PPP1R13L, PPP2R3B, PPT2, PRICKLE4, PRKD2, PRKRIP1, PRPF31, PRPF40B, PRR22, PRR5, PRRT1, PRX, PWWP2B, QTRT1, R3HCC1, RAB11B, RAB17, RAB24, RAB40C, RABAC1, RABEP2, RABGGTA, RANBP3, RAPGEF3, RASSF7, RBM10, RBM42, RBM6, RECQL5, REXO1, RFNG, RFX1, RFXANK, RGL2, RGS12, RHBDD3, RHBDF1, RHOT2, RHPN1, RILPL1, RNASEH2C, RNF166, RNF208, RNF215, RNF25, RNF31, RNF5, RNH1, RNPEPL1, ROGDI, RPP21, RPS15, RPS19BP1, RPS9, RPUSD2, RXRB, SAFB, SAFB2, SAMD1, SART1, SBNO2, SCAF1, SCAND1, SCNN1D, SCRN2, SDF4, SDHAF1, SDR39U1, SDSL, SERTAD1, SF3A2, SFI1, SGSH, SGSM2, SGSM3, SH2B1, SH2D3A, SH3BP5L, SH3GL1, SH3GLB2, SHC2, SIPA1, SIRT6, SIRT7, SIVA1, SIX5, SKIC2, SLC12A9, SLC25A28, SLC25A29, SLC25A42, SLC25A45, SLC27A1, SLC38A10, SLC39A13, SLC39A3, SLC39A7, SLC75A1, SMTN, SNAPC4, SNRNP35, SNRNP70, SNX21, SPAG7, SPATA2L, SPDEF, SPG7, SPHK2, SPNS1, SPPL2B, SPRN, SPSB2, SPSB3, SRRT, SSBP4, SSNA1, STK11, STK11IP, STK25, STOML1, STRN4, STUB1, STX4, STXBP2, SURF2, SURF6, SYMPK, SYTL1, TAB1, TAF1C, TAF6L, TAMALIN, TAOK2, TARBP2, TBC1D10A, TBC1D17, TBL3, TCEAL5, TCF25, TEAD3, TELO2, TFPT, THAP3, THAP7, THOC6, THOP1, TIMM13, TJAP1, TLE2, TMED1, TMEM115, TMEM121, TMEM129, TMEM160, TMEM161A, TMEM175, TMEM222, TMEM91, TMUB1, TMUB2, TNFRSF14, TNFRSF25, TNIP2, TNK2, TOP3B, TPRN, TRABD, TRADD, TRAF2, TRAPPC5, TRIM11, TRIM26, TRIM27, TRIM39, TRIM41, TRIOBP, TRIP6, TRMT1, TRMT2A, TRMT61A, TSC22D4, TSLIG3C, TSPAN4, TSSC4, TSSK6, TTLL3, TUBB8, TUBGCP6, TUSC1, TUT1, TWF2, TXNRD2, TYK2, U2AF1L4, UBE2J2, UBTF, UBXN1, UBXN11, UBXN6, UCK1, UCN, UFSP1, ULK3, UNC45A, UROD, USE1, USF2, USHBP1, USP20, VARS1, VARS2, VILL, VPS16, VPS37D, WBP1, WDR13, WDR18, WDR24, WDR25, WDR46, WDR6, WDR81, WDR83, WDR90, WHR1, WRAP53, WTIP, XAB2, XRCC3, YJU2B, ZBTB12, ZBTB17, ZBTB22, ZBTB45, ZBTB47, ZBTB48, ZBTB7B, ZDHHC1, ZDHHC8, ZFAND2B, ZFPL1, ZFPM1, ZFYVE19, ZGLP1, ZGPAT, ZNF133, ZNF205, ZNF212, ZNF219, ZNF276, ZNF335, ZNF341, ZNF358, ZNF362, ZNF408, ZNF414, ZNF428, ZNF444, ZNF446, ZNF513, ZNF524, ZNF579, ZNF580, ZNF628, ZNF653, ZNF668, ZNF688, ZNF691, ZNF692, ZNF76, ZNF768, ZNF771, ZNF775, ZNF784, ZNF787, ZNF821, ZNF837, ZNF839, ZNHIT2, ZSCAN1, ZSCAN16, ZSCAN18
Column: Table_1.xlsx-gene_list778-AAAS
Caption: The original contributions presented in the study are included in the article/ **Supplementary Material**  Ring1 co-expressed gene list  Click here for additional data file

Paper: PMC7900562
